Gene lists read by software from the paper's tables and supplementary files (Rummagene). Names were converted to human gene symbols, whatever the organism studied; row order is not kept.

Genes (70): MAP2 ANXA5 WASF1 PCSK1 RPL18 RPL36 EPN1 RAC1 CAMK2D RIMS1 APOE PRKCE TLN2 KCMF1 NDEL1 NIPSNAP1 PDPK1 LAMP1 RANBP1 ATP2B2 PLCG1 CLTA APP MAGOHB LLGL1 BIN1 TWF2 ACTR3B INPP4A USP46 WDR47 WASHC5 ARPC1A MAP1LC3B PARD3 C1QBP MAP2K4 SRI NHERF2 CADPS PAK2 MAP1S PACSIN2 HNRNPA3 FMR1 DLG4 GRIP1 CBLN1 AGO2 EXOC4 SPTBN4 KALRN CBL INPP5F CD200 STX7 RPS2 RPS13 MTPN AP3B1 COPS5 EPB41L3 QDPR GLRX5 ATP2A2 PAK1 VPS33B ATP2B4 FXR2 GNAI2
Column: Table_5.XLSX-6h_neuronalFunctionList-FinalUniqueGOList-6h
Caption: Figures 6A,B (the full list of proteins associated with each GO term is in **Supplementary Table 5**)  SWATH-MS identification of proteins with neuronal functions  Click here for additional data file

Genes (12): NIPSNAP1 FMR1 DLG4 PCSK1 LAMP1 APOE BIN1 HEBP1 ATP2B2 EPB41L3 MAP2 MAP1LC3B
Column: Table_5.XLSX-6h_neuronalFunctionList-APP-linked
Caption: Figures 6A,B (the full list of proteins associated with each GO term is in **Supplementary Table 5**)  SWATH-MS identification of proteins with neuronal functions  Click here for additional data file

Genes (71): MTPN APP RPL36 HEBP1 BIN1 PAK1 MAP1S PAK2 DLG4 NHERF2 CADPS MAGOHB MAP2K4 PRKCE RPS2 RIMS1 VPS33B FMR1 SRI RAC1 CAMK2D EPN1 RPL18 INPP4A KALRN NDEL1 GLRX5 TLN2 ACTR3B C1QBP EXOC4 CBL KCMF1 PACSIN2 NIPSNAP1 MAP1LC3B LLGL1 GNAI2 INPP5F COPS5 USP46 PCSK1 EPB41L3 STX7 SPTBN4 FXR2 MAP2 PDPK1 CBLN1 PARD3 AGO2 GRIP1 ATP2A2 WASHC5 ATP2B2 ANXA5 TWF2 LAMP1 CD200 QDPR WDR47 HNRNPA3 CLTA WASF1 RANBP1 RPS13 AP3B1 ATP2B4 APOE PLCG1 ARPC1A
Column: Table_5.XLSX-6h_neuronalFunctionList-GO_APP
Caption: Figures 6A,B (the full list of proteins associated with each GO term is in **Supplementary Table 5**)  SWATH-MS identification of proteins with neuronal functions  Click here for additional data file

Genes (25): LAMP1 RANBP9 VPS26A RAB5A UBQLN2 TFRC TOP1 FIS1 BLMH FMR1 GET3 NPEPPS PCSK1 NFASC DLG4 PICALM CD47 AP1G1 APOE GABBR1 MAP2 SIRT5 RTN1 HMGB1 UBQLN1
Column: Table_5.XLSX-24h_neuronalFunctionList-APP-linked
Caption: Figures 6A,B (the full list of proteins associated with each GO term is in **Supplementary Table 5**)  SWATH-MS identification of proteins with neuronal functions  Click here for additional data file

Genes (319): RPS2 UCHL5 USP46 DCAKD DCAF7 RPA2 NACA VWA5A LUC7L WASHC5 NCBP3 PIP4P2 DCTN3 CORO2A ALDH9A1 SPRYD4 MTMR9 HMGB3 MRPS14 ARFGEF3 ARHGAP1 AGO2 SPIN1 PIGS OGA RPS13 HNRNPCL1 SNX12 RPL15 RALA IPO8 TAX1BP3 SEC61A1 PCSK1 H2AZ2 ZDHHC13 NDUFAF4 RANBP3 SF3A3 GPX1 MRPL43 SUPV3L1 GRK5 EPN1 RIOK1 CAND2 SPC25 RPL36 SNX2 PSMD8 COX7A2L FNTA DTYMK ATP6V0A1 DIRAS1 FXR2 RPS15A GNAI2 HEBP1 CIRBP EHD4 BIN1 SREK1 TMED8 NUDT11 SPAG9 TPM1 NOP58 CARM1 BICD1 MRPL15 SEC11A CTSC MAGI1 UBE3A CADPS MMAB HECTD4 GGPS1 VPS33B NHERF2 GLRX5 SRSF4 SUCLG2 SNRPA1 CNTFR NDEL1 MAPRE3 TMEM11 ATP2B2 CLTA KCMF1 SCYL1 AGPAT4 TTLL12 SNRPD1 LBR CPD ABCF1 PDE2A AUH RPS24 HNRNPA3 CAMK2D ILF2 H3C15 PCCA SSBP4 PSMF1 RBMS1 GAN LRRC45 PELP1 ARPC1A RSL1D1 MTPN ANXA5 BPNT1 STT3A DLG4 BZW1 SCYL2 PAK1 CBLN1 LAMP1 MTCL3 ASPDH GNAI3 RPL18 USP24 SPTBN4 PLCG1 SMU1 NT5DC3 ATP5ME PSMD4 SRI CELF4 PRKCE ACSL1 MAGOHB CISD1 PTP4A2 PFDN4 FYTTD1 RAC1 NUP54 AK2 ABRACL AP3B1 GNAI1 TPM4 ARPC5 TP53BP1 GRIP1 TOR1B CORO2B AKR1C1 INPP5F GHITM TAB1 COXFA4 NT5DC2 VAPA PTGR1 SMARCE1 PYGM USP10 TSLIG3B SYNRG EDC4 RCN1 IGFBPL1 GSTM3 H3C2 RALB LLGL1 WASF1 CELSR3 COPS5 SCARB2 ABCB7 NLN PSME2 MAP2 UBTD2 CHMP5 RANBP1 NPEPL1 ISCU STX7 IK PFDN6 SSR1 DRG1 BAZ1B EPHX2 NUP205 THOC2 SNRPN API5 BLTP3B RIMS1 PMVK TCERG1 SF1 PIP4P1 FMR1 SRP9 MRS2 IST1 SEPTIN9 H3-3B CADM4 ZFYVE1 TBPL1 EFTUD2 HDHD5 PACSIN2 ZFP91 SLC25A22 ISOC2 GLMN SEC13 GSR MIX23 TIMM9 MACROD1 CD200 NTMT1 SACM1L EPB41L3 EIF2S2 CPT2 SART3 PEA15 TWF2 PARD3 LDHA TRIO CD99L2 TLN2 DIS3 APOE THYN1 USP15 EIF2AK2 MRPS6 RCC1 MOB1B NUP155 OSBPL5 SMAD2 DENR PSMD5 SH3PXD2B PDS5A INPP4A TMEM33 MAP2K4 TCAF1 QDPR SON KALRN EXOC4 PFDN1 SRPRA C1QBP WBP11 RABIF RPL27 SRSF6 DEK GDPD1 NIPSNAP1 PAXBP1 DNAJB2 ATP2A2 FAM169A NELFB KLHL3 BCAT2 INTS9 MAP1LC3B2 SNRPD2 YIPF6 PDPK1 GSTA4 SLC41A3 H3-7 ATP2B4 LMNB1 RNH1 LDB1 DLST FTL UBXN4 MSI2 GDAP1L1 SEC61A2 CCT7 ACTR3B NDUFA5 LZIC WDR47 NELFA PAK2 RPL35 CLPX PSMA1 TPM2 CLIC1 LSM8 DNAJC19 MAP1S MTA2 PSMD9 CBL BRIX1
Column: Table_5.XLSX-6h_SWATHdata-Gene_Symbol; Table_3.XLSX-Data_input-Gene_Symbol; Table_2.XLSX-6_h_SWATH-MS-p0_01-Unnamed_2
Caption: Figures 6A,B (the full list of proteins associated with each GO term is in **Supplementary Table 5**)  SWATH-MS identification of proteins with neuronal functions  Click here for additional data file

Genes (378): ATP6V1H DLG4 RANBP3 NFASC NRBP1 FNTA SRSF4 RPS13 CCT7 LAMTOR1 CAB39 FYTTD1 WASF3 RPL35 NUDT11 MTX1 CPD HMGB1 SNRPE SCARB2 SNRPD2 TBPL1 ABHD12 HNRNPA3 DCAKD CIAPIN1 SLC17A6 REEP1 WDR91 TCAF1 PDE2A SYNCRIP IST1 KALRN PFDN1 RPS27 ANKFY1 KLHL3 PTMA FXR1 ZDHHC13 PSMA1 ZYG11B SEL1L API5 PPP4C SH3PXD2B EIF4B RIMS1 VEZT SPAG9 INPP4A ATP1A3 SPIN1 RPL36 SEC61A2 CAND2 GDE1 NPEPPS LUC7L RSL1D1 TFAM CBLN1 DIS3 HADHA PAXBP1 ARPC1B OCIAD2 IGFBPL1 PHYHIPL H3-7 CD99L2 H3C15 SH3KBP1 EML4 SMAD2 CHMP5 UBE2L3 DPP7 NDUFB7 VPS26A SIRT5 SACM1L EIF2S2 MRPS6 DCTN3 MTHFD1 SREK1 BCL2L13 CORO2A TWF2 RPS15 KIAA0930 LGALS3BP PC TUBB4B AP1G1 NACA HNRNPCL1 PCCB EPRS1 SF1 MRPS23 CELF4 MAGI1 SYNRG GLRX PDS5A GAN HERC4 CD200 GPT2 ACTR3B GLRX5 CZIB PMVK NDEL1 ARPC5 EIF2AK2 GRIP1 RHOT1 H3-3B BLMH LBR GSR SON OSBPL5 TIMM9 SRI GSTM3 ZFYVE19 DOCK11 STK24 VAPA DLST TMEM132E GABBR1 PHF5A PLPBP CLPX HNRNPR TOP1 SLC41A3 DNAJC19 PIGS GSS CUTA CLIC1 SRSF6 RPS15A PAK1 SNRNP70 ZFYVE1 ABCB7 NLGN2 TMEM33 TMED8 RARS1 H2AC6 EXOC4 RCN1 ASMTL EDIL3 CLTA SMU1 SMAP2 ABHD16A ZPR1 USP10 SNX12 GRK5 TPM1 SLC25A22 WDR48 RANBP9 STK26 PTGES2 TPM4 NT5DC2 PSMD9 ENY2 WBP11 USP24 TFRC FAM234B WASHC5 MTCH2 MAPRE3 CD47 NUP54 PRKAG2 PDAP1 ARHGAP1 TIMM23 DTYMK PSMD5 LMNB1 WDR47 PLCL2 ROGDI MTA2 ATP6V0A1 PRKCE MAP2 PSMD7 SF3A3 RPA2 UBXN4 H1-2 PLCG1 IGBP1 SPTBN4 CELF1 CYB5R1 CORO1B SYT11 MPP3 UBQLN2 NTMT1 SNRPD1 ANXA5 HNRNPDL JAGN1 SERINC1 CISD1 ADD2 FMR1 PAICS RP2 ARSB ATP2A2 NAGA SNX2 ATP1A1 PPM1B MAP1S TUBB4A XAB2 TNPO1 KRT6C AGO2 GRIPAP1 GARS1 RANBP1 APOE SUPT5H MRPL22 TSLIG3B SLC6A17 GCSH RALA HNRNPD NIT1 FIS1 RPS27L PSME2 NDUFA5 HMGB3 GNAI3 CADM4 SNAP29 ATPAF1 STMN3 CCDC92 PIP4P1 PITPNM2 PPIL1 CDC5L PICALM PRMT1 CORO2B ABCF1 ABRACL COPS5 SUCLG2 PACSIN2 ETFA FBL SEC11A PFDN4 TPM2 FAM169A PCSK1 UBQLN1 GSTA4 RAC1 ACP2 NELFA NCALD DERA PTK7 LDHA C1QBP NFXL1 SLIRP RPL18 EMD PFDN6 BTF3L4 SPRYD4 ARPC1A CTSC SSR1 SH3BGRL2 RTN1 LSM8 HNRNPA0 CORO1A RPL27 WDR7 MIX23 SEC61A1 PYGM ATP2B4 LIN28A ILF2 ROR2 PTPRS HGS RELCH RAC3 MRS2 AADAC KRT5 PTP4A2 BICD1 NCBP3 LAMP1 TNIK GET3 STT3A SNRPN COXFA4 ATP5ME TOR1B FBXO2 OXR1 HEBP2 IPO4 NDUFAF4 SLC75A1 ERMP1 H3C2 AKR1C1 SUPV3L1 NXN PCNX2 PTGR1 AUH UBTD2 PSMB7 YIPF6 OGA NLN ZFP91 RAB5A BLTP3A TBL2 RALB WASF1 DTD1 MT-CYB MAGOHB NT5DC3 RPS24 PDCD10 KCTD8 INTS9 FRG1 EFTUD2 PSMD4 AK2 DIRAS1 ERI3 SSBP4 CPT2 FXR2 RPL15
Column: Table_5.XLSX-24h_SWATHdata-Gene_Symbol; Table_4.XLSX-24h_Data_Input-Gene_Symbol
Caption: Figures 6A,B (the full list of proteins associated with each GO term is in **Supplementary Table 5**)  SWATH-MS identification of proteins with neuronal functions  Click here for additional data file

Genes (20): MIF NIFK PANK2 TRIR ACAD8 CALM2 ACTR10 SUPV3L1 RECQL SF1 SRPRB FIS1 SEC16A MAGI3 MYL6 JPT1 NDUFB8 HRNR PEA15 NDUFB11
Column: Table_2.XLSX-2_h_SWATH-MS-p0_01-Unnamed_2
Caption: only 11 upregulated and 8 down regulated proteins identified. These data are shown in **Supplementary Table 2**  SWATH-MS data of differentially regulated proteins at 2 h, 6 h, and 24 h  Click here for additional data file

Genes (379): MIX23 VEZT PDE2A MTX1 HERC4 TBPL1 USP10 RAC1 PSMB7 SERINC1 REEP1 EFTUD2 PIGS GLRX5 ADD2 FBXO2 H3C15 SPTBN4 TCAF1 FRG1 BCL2L13 GNAI3 SUCLG2 NACA CPT2 PRKCE ATP2B4 SACM1L ETFA SMAP2 PFDN4 RPS13 SRSF6 RPA2 SSR1 SLC41A3 AUH C1QBP SH3PXD2B OGA WASF3 TUBB4A HNRNPD CZIB SON PAK1 CD99L2 TIMM23 CLIC1 WDR47 NXN DIRAS1 USP24 PRMT1 CLTA NLN OCIAD2 ABCB7 STK24 JAGN1 PTPRS EDIL3 EML4 RANBP9 TOR1B UBQLN2 LMNB1 PYGM TBL2 SPIN1 TWF2 SH3KBP1 TOP1 CD200 ARHGAP1 SH3BGRL2 ARPC5 CISD1 SF3A3 SEC61A1 SLC75A1 IST1 NUDT11 TSLIG3B NDUFAF4 NTMT1 TMEM33 OSBPL5 PCCB ANXA5 ACP2 LAMTOR1 ABHD16A PC CADM4 UBTD2 HGS CORO1A SEC11A FBL TPM2 FXR1 MAGOHB ILF2 SIRT5 IPO4 SYT11 AP1G1 KALRN CPD SLC17A6 PCNX2 ROGDI DOCK11 CCDC92 PDAP1 PMVK MRPL22 NAGA NLGN2 NELFA PRKAG2 SMAD2 PDS5A TNIK LDHA HMGB1 SLC25A22 HNRNPDL RIMS1 RSL1D1 ATP6V0A1 ARPC1B CTSC LBR HNRNPA3 EMD RPS24 SNX12 GARS1 PSMD5 ATP6V1H DLG4 SMU1 RPS27 GPT2 PPIL1 MRS2 STMN3 SREK1 PSMD9 SEL1L LUC7L NCBP3 SNRPD1 ABRACL HMGB3 GLRX PIP4P1 SRSF4 PTGES2 ANKFY1 LAMP1 KRT5 NRBP1 RPL27 PFDN1 RPL35 TPM4 GABBR1 GRK5 ABCF1 DIS3 TUBB4B DCAKD TMEM132E PSME2 RANBP1 GSR SYNRG CCT7 RPL15 API5 PACSIN2 H1-4 UBXN4 NDEL1 KLHL3 ERMP1 PPP4C MAGI1 FNTA LSM8 ZDHHC13 CORO1B PICALM RPL36 PLPBP ACTR3B SRI LGALS3BP PFDN6 KCTD8 H3C2 MAP2 CORO2A ERI3 PTMA AGO2 PTP4A2 CIAPIN1 MT-CYB ZFYVE19 H3-7 CLPX DLST ZYG11B ABHD12 NDUFB7 RPL18 TNPO1 H2AC6 SUPV3L1 PITPNM2 STK26 MTCH2 TPM1 SYNCRIP CELF4 ZPR1 EIF4B WDR7 RARS1 SSBP4 NT5DC2 RPS15A EPRS1 MRPS23 SNRNP70 KRT6C AKR1C1 NFXL1 EIF2S2 APOE HNRNPR MTHFD1 ATP5ME WDR91 PAXBP1 SNRPN MAP1S ATP1A1 ENY2 SNX2 SNRPE TIMM9 FAM169A YIPF6 GSS PTK7 RHOT1 CUTA FMR1 XAB2 RTN1 WDR48 PAICS PHYHIPL AADAC ATP2A2 HADHA NCALD TMED8 OXR1 DPP7 RALB INPP4A CAND2 SLC6A17 ATPAF1 FAM234B GAN PLCL2 MAPRE3 WASF1 SF1 RPS27L LIN28A ARPC1A RAC3 CELF1 BLMH RALA PSMA1 CAB39 BLTP3A DTYMK CYB5R1 RCN1 PCSK1 FXR2 PSMD7 ZFYVE1 EIF2AK2 GDE1 ARSB EXOC4 AK2 STT3A SLIRP MPP3 H3-3B MRPS6 PLCG1 FYTTD1 RELCH UBQLN1 ATP1A3 PPM1B DNAJC19 PDCD10 H1-2 HNRNPCL1 SNRPD2 RAB5A MTA2 SPAG9 SPRYD4 GET3 PTGR1 RPS15 COPS5 ASMTL ROR2 FIS1 COXFA4 NT5DC3 DERA TFRC CD47 RP2 DTD1 SCARB2 GRIPAP1 GRIP1 UBE2L3 WBP11 CDC5L NUP54 GSTA4 NFASC PHF5A DCTN3 ZFP91 TFAM SEC61A2 VAPA CBLN1 NDUFA5 SUPT5H SNAP29 BTF3L4 RANBP3 WASHC5 INTS9 BICD1 GSTM3 CHMP5 VPS26A KIAA0930 NPEPPS HEBP2 PSMD4 NIT1 CORO2B IGBP1 GCSH HNRNPA0 IGFBPL1
Column: Table_2.XLSX-24_h_SWATH-MS-p0_01-Unnamed_2

Genes (32): EPN1 RALA UBE3A RANBP3 AGO2 SNX2 USP24 IGFBPL1 RANBP1 USP10 EXOC4 TWF2 NIPSNAP1 RALB KCMF1 SNX12 BIN1 STX7 CLTA VAPA USP46 WASHC5 NDEL1 SPTBN4 RABIF CBLN1 RAC1 CBL RIMS1 DLG4 CADM4 USP15
Column: fnins-16-858524.nxml--Proteins_differentially_regulated_after_6_h
Caption: 24 h. These are listed in more detail in Table 4 (6 h) and **Table 5**  SWATH-MS data selection of proteins differentially regulated after 24 h of exposure to sAPPαProteinSRIGABBR1KCTD8GRIP1GRIPAP1FMR1FXR1FXR2SLC17A6SLC25A22SLC6A17ATP1A1ATP1A3ATP2A2ATP2B4ATP6V0A1Actin and microtubule dynamicsTUBB4ATUBB4BMAP2MAPRE3STMN3WDR47CORO1ACORO1BCORO2ACORO2BTNIKPFDN1PFDN4PFDN6ACTR3BARPC1AARPC1BARPC5Proteasome and lysosomeLAMP1LAMTOR1UBQLN1UBQLN2USP10USP24–

Genes (40): UBQLN1 GABBR1 CORO1A MAP2 GRIP1 FXR2 ARPC1B TUBB4B PFDN6 TNIK CORO2B CORO2A TUBB4A KCTD8 MAPRE3 CORO1B ATP1A1 SLC17A6 UBQLN2 PFDN1 PFDN4 SRI USP10 SLC6A17 LAMP1 STMN3 GRIPAP1 ATP2B4 USP24 ACTR3B ARPC1A WDR47 ATP2A2 ATP6V0A1 SLC25A22 ARPC5 FXR1 LAMTOR1 ATP1A3 FMR1
Column: fnins-16-858524.nxml--Unnamed_3

Genes (44): AP1G1 AGO2 RALB APOE RANBP9 VPS26A WASF3 CD47 FBXO2 KALRN PICALM DLG4 RANBP3 RAB5A NFASC ADD2 RALA RAC3 TFRC WASF1 NDEL1 SNX2 PCSK1 EXOC4 NLGN2 SYT11 TWF2 CD200 VAPA WDR7 SNX12 PTPRS RAC1 BLMH IGFBPL1 RANBP1 SNAP29 SPTBN4 SH3KBP1 RIMS1 CBLN1 COPS5 CLTA WASHC5
Column: fnins-16-858524.nxml--Proteins_differentially_regulated_after_24_h

Genes (233): P2RY13 KCP ADAMTS8 ODAPH EGR1 DOCK8 IRGM RGPD6 MPP4 USP50 OAS3 OPN1SW ERVFRD-1 OTOF ARRDC4 FOXD4L4 TAB3 DMGDH KLF10 PPP1R1B TCF24 RIPPLY3 CHAMP1 CXCL1 CDRT15 VASN IFITM2 NFIC PCDHGA6 SGMS2 RRAD PABPC1L2B GZMM MT-CO3 PRIMA1 MFRP SSTR3 CTSS F13A1 ABHD1 C16orf89 CYP7B1 DENND2D TNFRSF13C SPATA31G1 BARHL1 SERPINE1 SIM2 RAB19 NPAS4 SLC7A8 ECT2L TRABD2B SPMIP4 COL10A1 TBC1D10C NKX2-2 SFRP4 HEYL GPR157 ACRBP C3 MEDAG GNAT2 NECTIN1 GDF15 GOLGA8N CLDN4 SPEM3 ZSWIM2 FERMT3 TMEM106A SOWAHA S100A11 RTL8A S100A2 ACOXL LITAFD ZNF296 NACAD C1orf232 LYNX1-SLURP2 RORC PCDHGB2 ICAM2 GRAP2 LTC4S DYNLT4 IFNAR2 CD37 SLC16A6 CLCN1 EGR2 ATOH1 EMILIN3 CAPN6 SAXO1 SOST ZXDB TXNIP SLC9C1 AVPR1A SLC10A1 PCSK9 TTR COX7A1 SERPINC1 ASB9 CACNG5 KRTCAP3 SMIM22 KLHL41 CLDN10 RBM46 PHYHD1 COL15A1 TMEM52 CMKLR2 CYP11A1 OLFM4 LEFTY1 HUS1B WNT4 IKZF1 RXFP4 DRICH1 DERL3 E2F8 RSPO1 TRABD2A TPTE2 SH2D2A KNCN NUTM1 HOGA1 ZYG11A IL20RB NFATC2 CDNF XKRX FOS NPPB BAZ2A PLIN1 OLIG3 POU2AF3 IGFBP6 FZD4 WNT10A SPHK1 CX3CL1 NR4A3 ABCB11 ZNF488 EDAR MOV10L1 CACNA1S SLC16A9 CNDP1 MYBL2 TIPE3 VWA5B1 USH1G FOXL1 PTAFR CCN1 TCF7 OSGIN1 SPNS3 PLEKHG6 LIMS2 GHRH TNNC1 HGD HNF1A GLIPR1L2 ATP4B ENPP5 GNA14 HTR2B CIITA ARHGEF19 ATP12A CLDN23 RASGRP4 TMPRSS6 CMTM8 TRIM73 TCIM CIMAP1A WNT1 SP140 LAMA3 AMT DSC3 TERB1 PATE2 XYLT1 CLDN20 FOXO6 NAB2 HNRNPH3 ADAMTS15 PSCA LCNL1 FBP2 KCNA2 TTC22 HPSE2 MTFP1 IHO1 OTX1 GSG1L SACK1G CRIP1 PRMT2IP RSPO3 PLEKHA4 PPP1R12C QNG1 NOS1 TRPV3 SPRY2 TSPAN1 PTHLH HPD ADM NRGN WNT2B OTOP1 ALPK2 BHLHE40 ECRG4
Column: Table_1.XLSX-30min_RNAseq-Unnamed_4
Caption: differentially expressed gene transcripts and their biotype at each time point are shown in **Supplementary Table 1**  RNA sequencing data of differentially expressed transcripts at 30 min and 2 h  Click here for additional data file

Genes (98): NR1H4 ZMYND12 TRIM38 EVX2 MYL7 TTR PRICKLE3 C16orf89 CASTOR1 CATSPERB TAGAP PLIN1 RAX GPAT2 ALOX15 MGAM ZNF488 ALPK2 F13A1 CXCL1 ASB16 SBSN ADAMTS20 GALR3 L1TD1 ZC3H11D CLDN4 CPA4 IL17B PKP3 ATP4A NFIC IFITM5 TBR1 CNDP1 PRLHR SPATA31G1 SLC9C1 GJB3 OR2L2 DBX2 TMEM119 DMBX1 TRIM64B FCRLA CKM HOXA1 EVX1 PDC ACADL KCNA2 SOWAHD OSGIN1 EHD2 RFX8 TPH2 BMP3 PSCA SLC7A8 KCNE3 OPN1SW CNTNAP3C SP7 CCR7 CD14 HLA-DMB ERICH6 FBP2 ETV3L NOS1 RRAD CHST5 SOWAHA IL18RAP GLIS1 TTLL2 RAB25 TERB1 AGMO SECTM1 SPNS3 AVPR2 CIART CMTM8 CIMIP2B SERPINA5 TNFRSF13C CIMAP1D SOST NMBR PATE2 MYBPH SPINT1 BCAP29 PCSK9 IL16 CRACR2A CLCN1
Column: Table_1.XLSX-2h_RNAseq-Unnamed_4

Genes (73): NDEL1 EPN1 WASHC5 EXOC4 CADM4 CBL CBLN1 ATP2A2 MAP2 SPTBN4 WDR47 LAMP1 AP3B1 AGO2 MAPRE3 USP10 GRIP1 DLG4 CORO2B RALB VAPA RABIF CD200 IGFBPL1 ZFP91 USP46 CORO2A USP15 TWF2 SLC25A22 PCSK1 SLC41A3 ATP6V0A1 MTA2 PACSIN2 RANBP3 COPS5 UBE3A PFDN1 RIMS1 RANBP1 SNX2 MAP1S MAP2K4 PAK2 CLTA ATP2B4 UCHL5 FXR2 NHERF2 STX7 KALRN MAP1LC3B2 PFDN6 ATP2B2 RAC1 KCMF1 INPP4A UBTD2 ARPC5 NIPSNAP1 PAK1 USP24 BIN1 SNX12 RALA PFDN4 FMR1 ACTR3B APOE TLN2 ARPC1A WASF1
Column: Table_6.XLSX-6h_tableSWATHMS-Proteins_differentially_regulated_at_6_h_-_SWATH_MS
Caption: highlighted as having neuronal function or linked to APP or AD are shown in **Supplementary Table 6**  Neuronal function proteins differentially regulated at 6 h and 24 h  Click here for additional data file

Genes (89): SRI RANBP3 SH3KBP1 RALA MAPRE3 ARPC5 TUBB4B WASHC5 RANBP9 SLC6A17 ZFP91 LAMTOR1 FBXO2 SLC17A6 CORO2A VAPA ACTR3B ATP2A2 RALB ATP1A1 ARPC1A ADD2 PCSK1 GRIP1 NDEL1 LAMP1 APOE NFASC COPS5 SYT11 CORO1B CD47 FMR1 ATP6V0A1 SNX12 BLMH PFDN4 FXR2 RAC3 FXR1 PFDN1 KALRN TNIK CLTA USP10 UBQLN2 UBQLN1 CORO1A IGFBPL1 UBTD2 WASF3 WASF1 GRIPAP1 ATP1A3 CD200 MAP1S PAK1 EXOC4 PICALM TFRC MAP2 CBLN1 PFDN6 VPS26A CORO2B UBE2L3 NLGN2 ARPC1B RIMS1 SNX2 KCTD8 RANBP1 SLC41A3 RAC1 ATP2B4 WDR47 AP1G1 RAB5A AGO2 SPTBN4 PTPRS GABBR1 DLG4 SLC25A22 WDR7 TUBB4A STMN3 USP24 TWF2
Column: Table_6.XLSX-24h_tableSWATHMS-Proteins_differentially_regulated_at_24_h_-_SWATH_MS

Paper: PMC9179159
